Paper: PMC11587552
Source: Rummagene, which extracts columns of genes from supplementary tables. Genes are given as human symbols even where the study used another organism, and not in the table's order.

Column: cvae159.nxml-Table_3-Unnamed_0
Genes (11): CCL3, CCL4, CCL7, CD274, CDCP1, CXCL1, IL10RB, IL13, IL20RA, SULT1A1, TNFSF14

Column: cvae159_supplementary_data.pdf-2-Antibody
Genes (8): CCL7, CD14, CD4, CD8A, CTLA4, IL13, IL2, PTPRC
